Paper: PMC9440113
Source: Rummagene, which extracts columns of genes from supplementary tables. Genes are given as human symbols even where the study used another organism, and not in the table's order.

Column: 41598_2022_19027_MOESM1_ESM.docx-0-Gene
Caption: AP2M1 (Fig. 3). The relevant functions of 23 AR-DEGs were shown in Supplementary Table **S1**  Supplementary Information
Genes (23): ARSA EIF4EBP1 DICER1 AP2M1 BAD CAPN12 PLEKHF1 HSPG2 RCAN1 AGTR1 TRIM17 TRIM65 HSF1 CXCR4 PRKAB1 VDAC1 GABARAPL1 TFEB CHMP4B RAB12 ADIPOQ ZC3H12A PPFIA4
